Paper: PMC11670093
Gene lists read by software from the paper's tables and supplementary files (Rummagene). Names were converted to human gene symbols, whatever the organism studied; row order is not kept.

Column: pnas.2410210121.sapp.pdf-11-ENT3
Genes (5): CD99, EGFR, TNK1, CD44, KIFAP3
